Paper: PMC4491894
Gene lists read by software from the paper's tables and supplementary files (Rummagene). Names were converted to human gene symbols, whatever the organism studied; row order is not kept.

Column: 13073_2015_183_MOESM1_ESM.xlsx-PCR_Assays-Unnamed_2
Genes (22): CDH11, CDH3, CDKN2B, CLIC6, COL1A1, COL1A2, FRZB, GDF6, ITGA11, LIN7A, LPL, LRAT, LUM, NDUFA11, OTX2, RAX, RPL15, SMOC2, TGFBI, TYRP1, UBB, ZBED2
